Paper: PMC9741981
Source: Rummagene, which extracts columns of genes from supplementary tables. Genes are given as human symbols even where the study used another organism, and not in the table's order.

Column: CAM4-11-4703-s002.docx-0-Table_S1_Top_500_DEGs_identified_in_PTC_with_edgeR
Caption: 8.4.3 (GraphPad Software, CA, USA). Codes used for analyses are listed in supplementary document **S1**  Appendix S1 Supplementary Figures  Click here for additional data file
Genes (373): ABCA10, ABCA9, ABCC3, ABR, ACACB, ACKR2, ADGRA3, ADH1B, ADH1C, ADK, ADORA1, ADRA1B, AGPAT4, AGR3, AGRN, AIF1L, AKR1E2, ALDH3B1, AMIGO2, ANGPTL1, ANK2, ANKRD37, ANKS1B, AOX1, ARHGAP23, ARHGAP6, ARHGEF2, ART5, ATP2C2, B3GNT7, B3GNT8, BAIAP3, BBC3, BCL2, BID, BMERB1, BMP1, BMP2, C1QTNF7, C1orf216, C5AR2, C6orf118, C8orf88, CAMK1D, CAMK2N1, CAMK2N2, CBARP, CBX2, CCDC146, CCDC81, CCND1, CCND2, CD44, CDH13, CDH24, CDH3, CDH6, CDHR3, CDKN2B, CELF4, CFAP210, CFAP299, CFAP43, CFAP61, CFD, CHRDL1, CITED1, CITED2, CLDN1, CLDN16, CLMN, CLUL1, CNTN5, COL13A1, CORO2A, CRACDL, CSF2, CSGALNACT1, CTH, CTXN1, CYP7B1, CYTH3, DBX2, DCDC1, DDB2, DDX25, DGKI, DLG2, DLG4, DNAH6, DNAH7, DNAJB1, DNAJB4, DOK4, DPP4, DPT, DRAXIN, DTX4, DUSP6, DVL1, DYSF, E2F1, ECE1, EDA2R, EDIL3, EGR2, ELFN1, ENO4, ENTPD1, EPHA10, EPHA3, EPHA6, EPHB1, EPHB3, EPS8, ETV4, ETV5, EYA1, F10, FAM178B, FAM180B, FAXC, FBXO30, FHDC1, FHOD1, FN1, FOLH1, FRMD3, FTCDNL1, FYN, GABRB2, GABRD, GALE, GALNT7, GARNL3, GDF15, GFUS, GGCT, GHR, GJB3, GLI1, GLRB, GLT1D1, GOLT1A, GPC3, GPM6A, GPRC5B, GPRIN1, GRB7, GRHL3, GRIA1, HBB, HCN4, HDAC4, HEY2, HMGA2, HPCAL4, ICAM5, ID4, IFT70A, IFTAP, IGSF10, IGSF9B, INSR, IPCEF1, ISYNA1, JAG2, JUN, KCNA1, KCNIP4, KCNJ2, KCNQ3, KCTD16, KLHDC8A, KLHL4, KLK10, KRT15, LAD1, LAMB3, LAYN, LIFR, LIMK1, LIPH, LMOD1, LONRF3, LPAR5, LRATD1, LRIG1, LRP4, LRRC75A, LRRIQ1, LRRK2, LRRN4CL, LYVE1, MAFB, MAMLD1, MANEAL, MAP3K6, MATN2, MCTP2, MET, MFGE8, MGAT4B, MLF1, MMRN1, MPZL2, MRC2, MROH6, MTHFD1L, MTMR11, MYEF2, MYH15, NECTIN4, NEK10, NGEF, NMNAT3, NOL4L, NOX4, NPC2, NPDC1, NRCAM, NRXN1, NUAK2, OIT3, OR2V1, OSR1, P4HA2, PAPSS2, PBX4, PDE4C, PDE9A, PDGFA, PDLIM3, PERM1, PGAP6, PHLDA3, PID1, PIK3C2G, PLA2G12B, PLA2R1, PLCD3, PLCH1, PLD3, PLEKHG5, PLEKHN1, PLSCR4, PLXNA3, PLXND1, PPP1R1B, PRELID3A, PRKCQ, PRKX, PROS1, PROX1, PRR15, PRR36, PRTG, PSD3, PTCHD4, PTP4A3, QPCT, RAB27A, RAB34, RADX, RAPGEF5, RARA, RASD2, RASSF9, RELN, REN, RIN1, RIPPLY3, RNF150, RNF24, RPS6KA5, RPS6KA6, RXRG, RYR1, RYR2, S1PR3, SAMD1, SCEL, SCG3, SCML2, SCN1B, SDC4, SEC14L3, SEMA3F, SEMA4C, SERINC2, SERPINA1, SEZ6L2, SH2D4A, SH3RF1, SHROOM4, SIPA1L2, SLC17A7, SLC1A7, SLC22A31, SLC25A25, SLC25A33, SLC26A7, SLC35F2, SLC6A15, SLIT1, SMOC2, SOX5, SPATA9, SPINT1, SPTBN2, SRCIN1, SREBF1, SRF, ST3GAL5, STARD13, STK32A, STRA6, SYNE1, SYP, SYT12, SYT9, SYTL1, SYTL5, TAX1BP3, TBC1D2, TBC1D4, TCEAL5, TENM1, TENT5B, TFCP2L1, TFPI, TGFA, TGFB1, TGFB1I1, TIAM1, TLE1, TLE4, TMC6, TMEM132D, TMEM171, TMEM184A, TMEM232, TMEM253, TMEM41A, TMEM79, TMPRSS4, TMPRSS6, TMT1B, TNFRSF10B, TNFRSF10C, TNFRSF11B, TNS3, TOP6BL, TPD52L1, TPPP, TRIM47, TSPAN19, TUSC3, TYRO3, UBE2QL1, UBTD1, UGT2B11, ULBP2, UNC5B, USP49, WDR72, WWOX, XKRX, XPR1, ZCCHC12, ZFP36L2, ZFPM2, ZMAT3

Column: CAM4-11-4703-s002.docx-2-Table_S3_244_prognosis_related_DE-ERGs_identified_in_PTC
Caption: 8.4.3 (GraphPad Software, CA, USA). Codes used for analyses are listed in supplementary document **S1**  Appendix S1 Supplementary Figures  Click here for additional data file
Genes (235): ABCC3, ADAM12, ADM, AGR2, AHR, AJAP1, ALDH1A1, ALK, ANGPTL4, ANPEP, ANXA1, AQP5, AQP9, AR, ARHGEF2, BBC3, BCL2, BCL2L1, BHLHE40, BMP2, CCL19, CCL2, CCL20, CCL21, CCN1, CCN2, CCND1, CCND2, CCR7, CD151, CD44, CD63, CDH11, CDH13, CDH2, CDKN1A, CDKN2A, CEACAM6, CEMIP, CKS2, CLDN1, CLU, CNTN1, COL8A1, COL8A2, CRYAB, CSF2, CSPG4, CTHRC1, CX3CL1, CXCL14, CXCL16, CXCL5, CXCL8, CYP1B1, CYP4Z1, CYP7B1, DAB2IP, DKK1, DLX4, E2F1, EFEMP1, EGLN3, EGR1, EHD2, ELF5, EMP3, ENG, EPHA4, EPHB3, EPS8, ETV1, ETV4, F2R, F2RL2, FAS, FBLN1, FBLN5, FCN2, FERMT1, FGF1, FGF19, FGF2, FGFR2, FHL1, FHL2, FHOD1, FKBP5, FLNA, FN1, FOXA1, FOXA2, FOXN1, FOXP2, FOXQ1, GAB2, GDF15, GLI1, GLS2, GPC3, GRIN1, HDAC4, HDAC9, HIP1, HK2, HMGA2, HMOX1, HOXA10, HOXA13, HPSE, HRG, HS6ST2, IGFBP3, IL11, IL17RD, IL6, IRF8, IRS1, ITGA2, ITGA3, ITGB4, JAG2, KCNN4, KIT, KL, KLF6, KLK6, KRT17, KRT19, LAMC2, LCN2, LGALS1, LGALS3, LHX2, LOX, LOXL2, LRG1, LRIG1, LTBP1, MACC1, MAD2L2, MCAM, MDK, MET, MGAT3, MICAL2, MICALL2, MMP1, MMP11, MMP13, MMP14, MMP3, MMP7, MMP8, MRC2, MSLN, MSN, MST1R, MTUS1, MUC1, MUC4, NANOS3, NOTCH3, NR4A1, NRP2, NTN1, NTRK3, PBX3, PCSK1, PDGFB, PHLDA2, PLAUR, PLXND1, POSTN, PPARGC1A, PRKCQ, PROM1, PROX1, PTP4A3, PTX3, ROR1, ROR2, ROS1, RUNX1, RUNX2, RUNX3, S100A2, S100A4, S100A6, S100A9, SALL4, SCEL, SCUBE3, SDC1, SEMA3E, SEMA4C, SHH, SMAD9, SNAI1, SOX4, SOX5, SPARC, SPHK1, SPOCK1, SPP1, SPRY1, SREBF1, SRF, TBX2, TGFA, TGFB1, TGFB1I1, TGFB2, TGFBR1, TGFBR3, TGM2, TIAM1, TIMP1, TLE4, TMPRSS4, TNC, TNFSF15, TNXB, TP63, TRPC5, TYMS, TYRO3, UCP2, UHRF1, VCAN, WASF3, WNT11, WNT3A, WNT5A, WT1

Column: CAM4-11-4703-s002.docx-3-Table_S4_Cox_survival_results
Caption: 8.4.3 (GraphPad Software, CA, USA). Codes used for analyses are listed in supplementary document **S1**  Appendix S1 Supplementary Figures  Click here for additional data file
Genes (240): ABCC3, ADAM12, ADM, AGR2, AHR, AJAP1, ALDH1A1, ALK, ANGPTL4, ANPEP, ANXA1, AQP5, AQP9, AR, ARHGEF2, BBC3, BCL2, BCL2L1, BHLHE40, BMP2, CAMK1D, CCL19, CCL2, CCL20, CCL21, CCN1, CCN2, CCND1, CCND2, CCR7, CD151, CD44, CD63, CDH11, CDH13, CDH2, CDKN1A, CDKN2A, CEACAM6, CEMIP, CKS2, CLDN1, CLU, CNTN1, COL8A1, COL8A2, CRIPTO, CRYAB, CSF2, CSPG4, CTHRC1, CX3CL1, CXCL14, CXCL16, CXCL5, CXCL8, CYP1B1, CYP4Z1, CYP7B1, DAB2IP, DKK1, DLX4, E2F1, EFEMP1, EGLN3, EGR1, EHD2, ELF5, EMP3, ENG, EPHA4, EPHB3, EPS8, ETV1, ETV4, F2R, F2RL2, FAS, FBLN1, FBLN5, FCN2, FERMT1, FGF1, FGF19, FGF2, FGFR2, FHL1, FHL2, FHOD1, FKBP5, FLNA, FN1, FOXA1, FOXA2, FOXN1, FOXP2, FOXQ1, GAB2, GDF15, GLI1, GLS2, GPC3, GRIN1, HDAC4, HDAC9, HIP1, HK2, HMGA2, HMOX1, HOXA10, HOXA13, HPSE, HRG, HS6ST2, IGFBP3, IL11, IL17RD, IL6, IRF8, IRS1, ITGA2, ITGA3, ITGB4, JAG2, JUN, KCNN4, KIT, KL, KLF6, KLK6, KRT17, KRT19, LAMC2, LCN2, LGALS1, LGALS3, LHX2, LOX, LOXL2, LRG1, LRIG1, LTBP1, MACC1, MAD2L2, MCAM, MDK, MET, MGAT3, MICAL2, MICALL2, MMP1, MMP11, MMP13, MMP14, MMP3, MMP7, MMP8, MRC2, MSLN, MSN, MST1R, MTUS1, MUC1, MUC4, NANOS3, NOTCH3, NR4A1, NRP2, NTN1, NTRK3, PBX3, PCSK1, PDGFB, PHLDA2, PLAUR, PLXND1, POSTN, PPARGC1A, PRKCQ, PROM1, PROX1, PTP4A3, PTX3, ROR1, ROR2, ROS1, RUNX1, RUNX2, RUNX3, S100A2, S100A4, S100A6, S100A9, SALL4, SCEL, SCUBE3, SDC1, SEMA3E, SEMA4C, SHH, SMAD9, SNAI1, SOX4, SOX5, SPARC, SPHK1, SPOCK1, SPP1, SPRY1, SREBF1, SRF, TBX2, TGFA, TGFB1, TGFB1I1, TGFB2, TGFBR1, TGFBR3, TGM2, TIAM1, TIMP1, TLE1, TLE4, TMPRSS4, TNC, TNFSF15, TNXB, TP63, TRPC5, TYMS, TYRO3, UCP2, UHRF1, VCAN, WASF3, WNT11, WNT3A, WNT5A, WT1, WWOX
